Paper: PMC11529186
Gene lists read by software from the paper's tables and supplementary files (Rummagene). Names were converted to human gene symbols, whatever the organism studied; row order is not kept.

Column: Supplementary_Data2.pdf-1-Gene
Genes (6): ALPL, BMP2, GAPDH, RUNX2, SP7, SPP1

Column: Supplementary_Data2.pdf-2-Cytokine
Genes (8): CCL5, IL10, IL15, IL6, MMP3, NRG3, S100A10, TIMP1
